Paper: PMC8548537
Gene lists read by software from the paper's tables and supplementary files (Rummagene). Names were converted to human gene symbols, whatever the organism studied; row order is not kept.

Column: 41416_2021_1502_MOESM1_ESM.docx-0-Target
Caption: MET activations (9.4%), ERBB family pathway alterations (ERBB2 6%, ERBB4 3%) and PTEN mutations (3.**1**)  Supplementary Material
Genes (5): AKT1, CHEK1, ERBB2, MET, PIK3CA
